Paper: PMC6675122
Source: Rummagene, which extracts columns of genes from supplementary tables. Genes are given as human symbols even where the study used another organism, and not in the table's order.

Column: pbio.3000373.s018.xlsx-interactome_crossref_desc_2-Hs_gene_name; pbio.3000373.s017.xlsx-TableS1_hs-human_gene_name
Caption: compared with random sets of proteins of the same size (621 proteins) (S9 Fig; **S2 Table**)  Overlap between the ATG8 interactome and human ATG8 interactome from Behrends and colleagues [22].The gene names of the candidate human ATG8 interactors from Behrends and colleagues (2010) (776 proteins) were used to retrieve the corresponding protein sequences from Ensembl and UniProt [66,67]. Proteins related to the human ATG8 interactors within the ATG8 interactome were determined by BLAST, with an expect (E) value cutoff of 1 × 10−15. The N. benthamiana interactors related to proteins in the human ATG8 interactome (297 proteins) are listed by accession (“Nb”), along with the N. benthamiana protein identification (“Nb_protein_ID”), the gene name of the related human ATG8 interactor (“Hs_gene_name”), the human protein identification (“Hs_protein_ID”), and the BLAST search results. ATG8, autophagy-related protein 8.(XLSX)  Click here for additional data file
Genes (88): ACAT1, ACTA2, ACTB, AP2B1, ATG4B, ATG7, ATP1A1, CLTC, COPA, CUL3, DAZAP1, DNAJA1, EEF1A1, EEF1G, EEF2, EIF4A1, GABARAPL2, GAPDH, GTPBP4, HDAC1, HSP90AA1, KIF11, KIF5B, NBR1, P4HB, PRKAA1, PRKCI, PRP4K, RAB3GAP1, RPL10A, RPL10L, RPL11, RPL12, RPL13, RPL13A, RPL14, RPL15, RPL17, RPL18, RPL18A, RPL19, RPL21, RPL22, RPL23, RPL23A, RPL24, RPL26L1, RPL27, RPL28, RPL3, RPL30, RPL31, RPL36, RPL37A, RPL38, RPL4, RPL5, RPL6, RPL7, RPL7A, RPL8, RPL9, RPLP0, RPLP1, RPLP2, RPS13, RPS14, RPS15, RPS15A, RPS16, RPS18, RPS19, RPS2, RPS23, RPS24, RPS25, RPS3, RPS4X, RPS5, RPS6, RPS7, STRAP, TUBA1C, TUBB2A, TXN, VCP, WDR5, YWHAE
